Paper: PMC5480819
Gene lists read by software from the paper's tables and supplementary files (Rummagene). Names were converted to human gene symbols, whatever the organism studied; row order is not kept.

Column: mmc6.xlsx-Sheet1-hgnc_symbol
Caption: Supplementary Table S4. Transcription factors found in the whole proteome of human embryonic stem cells (hESCs)
Genes (51): ADAR, CEBPZ, CHD1, COPS2, COPS3, COPS4, CSDE1, CUL2, CUL4A, DEK, EDF1, EIF3K, FARSA, FARSB, GATAD2A, GTF2I, H1-0, H1-1, H1-10, H1-2, H1-5, HMGA1, HMGB1, HMGB2, HMGB3, KCMF1, LARP1, LARP4, LIN28A, MACF1, MATR3, MBD3, PAWR, PHB2, POU2F1, PSMD12, SALL2, SALL4, SF3A3, SMARCA5, SMARCC1, SSB, SSRP1, STAT1, SUB1, TFAM, U2AF1, UBE2K, UBR4, WDHD1, YBX1

Column: mmc7.xlsx-Sheet1-hgnc_symbol
Caption: Supplementary Table S5. Proteins identified in three replicates of the mitochondrial fraction
Genes (1386): AAAS, AARS2, AASS, ABCB10, ABCB6, ABCB7, ABCD3, ABCE1, ABCF1, ABHD11, ABHD12, ACAA1, ACAA2, ACAD9, ACADM, ACADSB, ACAT1, ACLY, ACO2, ACOT13, ACOT9, ACOX1, ACSL3, ACSL4, ACSS3, ACTA1, ACTA2, ACTB, ACTN1, ACTN4, ACTR1A, ACTR2, ACTR3B, ADAM10, ADGRL2, ADSS2, AFDN, AFG3L2, AGK, AGL, AGPAT1, AGPAT5, AGPS, AHCYL2, AIFM1, AK2, AK3, AK4, ALDH18A1, ALDH1B1, ALDH2, ALDH3A2, ALDH4A1, ALDH6A1, ALDH7A1, ALDOA, ALG1, ALG11, ALG12, ALG2, ALG3, ALG6, ALPL, ANP32E, ANXA1, ANXA2, ANXA5, ANXA6, AP1B1, AP1G1, AP2A1, AP2A2, AP2B1, AP2M1, AP2S1, APLP2, APMAP, APOE, APOO, APP, ARCN1, ARF1, ARF4, ARG2, ARHGEF2, ARL6IP5, ARL8B, ARMC1, ARMC10, ARMCX1, ARMCX2, ARPC2, ASPH, ASS1, ATAD1, ATAD3A, ATAD3B, ATAD3C, ATIC, ATL2, ATP13A1, ATP1A1, ATP1A3, ATP1B3, ATP2A2, ATP2C1, ATP5F1A, ATP5F1B, ATP5F1C, ATP5F1D, ATP5ME, ATP5MF, ATP5MG, ATP5MK, ATP5PB, ATP5PD, ATP5PF, ATP5PO, ATP6AP1, ATP6V0A1, ATP6V0D1, ATP6V1A, ATP6V1B2, ATP6V1H, ATPAF2, AUH, B4GALT4, BANF1, BAZ1B, BCAP31, BCKDHA, BCKDHB, BCL2L1, BCL2L13, BCS1L, BDH1, BET1L, BGN, BSCL2, BSG, BUB3, C1QBP, CAD, CALD1, CALR, CALU, CAND1, CANX, CAPZA1, CAPZA2, CAPZB, CCDC124, CCDC175, CCDC47, CCDC51, CCNYL1, CCT2, CCT3, CCT4, CCT6A, CCT7, CD276, CD63, CD74, CDC42, CDC73, CDCA7L, CDH1, CDH2, CDH3, CDIPT, CDK5RAP1, CDK5RAP3, CDKAL1, CDS2, CENPV, CERS2, CFL1, CHCHD3, CHD4, CHDH, CHID1, CHPF, CHST7, CISD1, CISD2, CKAP4, CKB, CKMT1A, CKMT1B, CLDN6, CLDN7, CLIC1, CLIC4, CLINT1, CLN6, CLPB, CLPTM1, CLPTM1L, CLPX, CLTA, CLTC, CNIH4, CNN2, CNN3, CNOT1, CNP, COA3, COA7, COL12A1, COL1A1, COL1A2, COL6A1, COLGALT1, COPA, COPB1, COPB2, COPG2, COQ5, COQ6, COQ8A, COX20, COX4I1, COX5A, COX5B, COX6A1, COX6B1, COX6C, COX7A2L, COXFA4, CPD, CPNE3, CPOX, CPT1A, CPT1C, CPT2, CS, CSE1L, CSNK1A1L, CSRP1, CSRP2, CTNNA1, CTNNA2, CTNNB1, CTNND1, CXADR, CYB5A, CYB5B, CYB5R1, CYB5R3, CYBA, CYC1, CYCS, CYFIP1, CYP2S1, CYP51A1, DAD1, DAG1, DAP3, DARS1, DARS2, DBN1, DBT, DCAF13, DCAKD, DDOST, DDRGK1, DDX1, DDX17, DDX21, DDX28, DDX39B, DDX3X, DDX46, DDX5, DDX52, DDX6, DECR1, DEK, DERL1, DHCR24, DHCR7, DHODH, DHRS7, DHRS7B, DHTKD1, DHX15, DHX30, DHX9, DLAT, DLD, DLST, DNAJA1, DNAJA2, DNAJA3, DNAJB11, DNAJB12, DNAJB6, DNAJC10, DNAJC11, DNAJC13, DNAJC19, DNAJC3, DNM2, DNMT3A, DNMT3B, DOLK, DOLPP1, DPM1, DPYSL2, DPYSL3, DRG1, DSG2, DSP, DSTN, DYNC1H1, EARS2, EBP, ECH1, ECHS1, ECI1, ECI2, ECPAS, ECSIT, EDF1, EDIL3, EEF1A1, EEF1B2, EEF1D, EEF1G, EEF2, EHD3, EIF2AK2, EIF2S1, EIF3A, EIF3B, EIF3C, EIF3E, EIF4A1, EIF4G1, EIF5A2, ELAC2, ELAVL1, EMC1, EMC2, EMC3, EMC4, EMC7, EMD, EMG1, ENO1, ENPP1, EPB41, EPB41L2, EPB41L5, EPCAM, EPHX1, EPN2, EPPK1, ERAL1, ERAP1, ERBB4, ERG28, ERLIN1, ERLIN2, ERMP1, ERO1A, ERP29, ERP44, ESYT1, ESYT2, ETF1, ETFA, ETFB, EXOC8, EZR, F11R, FADS2, FAF2, FAM162A, FAM3C, FAR1, FARSA, FARSB, FASN, FASTKD2, FASTKD4, FASTKD5, FAU, FBL, FDFT1, FDXR, FEN1, FERMT2, FH, FIS1, FKBP10, FKBP11, FKBP3, FKRP, FLAD1, FLNA, FLNB, FLOT1, FLOT2, FOXRED1, FSCN1, FXR1, FZD2, G3BP1, GADD45GIP1, GALNT17, GALNT2, GALNT3, GALNT7, GANAB, GAPDH, GART, GATD3, GCAT, GCDH, GCN1, GDAP1, GFM1, GFM2, GFPT1, GJA1, GLDC, GLG1, GLRX5, GLS, GLT8D1, GLUD1, GNAI2, GNAI3, GNB1, GNB2, GNG5, GNPAT, GOLT1B, GOT2, GPAA1, GPC2, GPC4, GPC6, GPD2, GPI, GPR107, GPT2, GPX7, GPX8, GRAMD1A, GRPEL1, GRPEL2, GRSF1, GSR, GSTK1, GSTP1, GTF2I, GTPBP10, GTPBP6, GUF1, GYS1, H1-1, H1-10, H1-2, H1-5, H2AC1, H2AC21, H2AC4, H2AC8, H2AZ2, H2BC13, H2BC21, H3C13, H3C14, H3C15, H4C1, H4C11, H4C12, H4C13, H4C15, H4C16, H4C2, H4C3, H4C4, H4C5, H4C6, H4C8, HACD3, HACL1, HACL2, HADH, HADHA, HADHB, HARS1, HARS2, HAX1, HCCS, HDHD5, HDLBP, HELLS, HGS, HIBCH, HIGD1A, HK1, HK2, HLA-A, HLA-C, HM13, HMGA1, HMGB1, HMGB2, HMGB3, HMGCL, HMOX2, HNRNPA0, HNRNPA1, HNRNPA2B1, HNRNPA3, HNRNPC, HNRNPF, HNRNPH1, HNRNPH3, HNRNPK, HNRNPM, HNRNPR, HNRNPU, HPDL, HSD11B2, HSD17B10, HSD17B12, HSD17B4, HSD17B7, HSDL1, HSDL2, HSP90AA1, HSP90AB1, HSP90B1, HSPA5, HSPA8, HSPA9, HSPB1, HSPD1, HSPE1, HSPH1, HYOU1, IARS2, IBA57, ICMT, IDH2, IDH3A, IDH3B, IER3IP1, IFITM3, IGF2BP2, IGF2BP3, IGF2R, IKBIP, IL18RAP, ILF2, ILF3, IMMT, IMPDH2, IPO5, IPO7, IPO9, IQGAP1, ITGA6, ITGAV, ITGB1, ITGB5, ITM2B, IVD, JUP, KARS1, KDELR1, KDSR, KIDINS220, KIF11, KIF14, KIF23, KPNA2, KPNA4, KPNB1, KRT1, KRT10, KRT14, KRT16, KRT18, KRT19, KRT2, KRT5, KRT6A, KRT6B, KRT8, KRT9, KRTCAP2, KTN1, L1TD1, L2HGDH, LACTB, LAMB1, LAMC1, LAMP1, LAMP2, LAMTOR1, LAMTOR3, LAP3, LARS1, LARS2, LBR, LCLAT1, LDHA, LDHB, LEFTY2, LEMD2, LETM1, LIMA1, LIN28A, LLGL1, LMAN1, LMAN2, LMBR1L, LMNA, LMNB1, LMNB2, LONP1, LONP2, LPCAT1, LPCAT3, LRAT, LRP1, LRPAP1, LRPPRC, LRRC59, LSR, LSS, LYRM4, MACROH2A1, MAGT1, MAL2, MAN1B1, MAN2A1, MANF, MAP4K4, MATR3, MBOAT7, MCAT, MCCC2, MCM2, MCM3, MCM5, MCM6, MCM7, MCU, MCUR1, MDH1, MDH2, ME2, MEST, MFF, MFN2, MGAT1, MGME1, MGST1, MGST3, MIA3, MICOS13, MICU1, MICU2, MIMS1, MKKS, MLEC, MMGT1, MMS19, MMUT, MOGS, MPC2, MPDU1, MPP2, MPV17L2, MRM1, MRPL1, MRPL10, MRPL11, MRPL12, MRPL13, MRPL14, MRPL15, MRPL16, MRPL17, MRPL18, MRPL19, MRPL2, MRPL21, MRPL23, MRPL24, MRPL27, MRPL28, MRPL3, MRPL37, MRPL38, MRPL39, MRPL4, MRPL40, MRPL41, MRPL43, MRPL44, MRPL45, MRPL46, MRPL47, MRPL48, MRPL49, MRPL50, MRPL53, MRPL55, MRPL57, MRPL58, MRPL9, MRPS11, MRPS14, MRPS16, MRPS17, MRPS18B, MRPS2, MRPS21, MRPS22, MRPS23, MRPS26, MRPS27, MRPS28, MRPS31, MRPS33, MRPS34, MRPS35, MRPS5, MRPS6, MRPS7, MRPS9, MRS2, MSH2, MSH6, MSMO1, MSN, MT-CO1, MT-CO2, MT-ND1, MTCH1, MTCH2, MTDH, MTFP1, MTHFD1, MTHFD1L, MTHFD2, MTIF2, MTPAP, MTX1, MTX2, MYADM, MYBBP1A, MYH10, MYH9, MYL12B, MYL6, MYL9, MYO19, MYO1B, MYO1C, MYO1E, MYO1F, NACA, NAP1L1, NAPA, NARS2, NCBP2AS2, NCLN, NCSTN, NDC1, NDUFA10, NDUFA11, NDUFA13, NDUFA2, NDUFA8, NDUFA9, NDUFAF1, NDUFAF3, NDUFAF4, NDUFAF7, NDUFB1, NDUFB10, NDUFB3, NDUFB4, NDUFB5, NDUFB9, NDUFS1, NDUFS2, NDUFS3, NDUFS5, NDUFS8, NDUFV1, NDUFV2, NECTIN2, NFS1, NFU1, NHERF1, NIPSNAP1, NLN, NLRX1, NME1, NME3, NNT, NOA1, NOMO1, NONO, NOP2, NOP56, NPC1, NPM1, NPTN, NRAS, NRM, NSDHL, NSF, NT5DC2, NUCB1, NUP107, NUP133, NUP155, NUP160, NUP188, NUP205, NUP210, NUP35, NUP43, NUP58, NUP62, NUP85, NUP88, NUP93, NUP98, NXF1, OAT, OCIAD1, OCIAD2, OCLN, OGDH, OMA1, OPA1, ORC5, OSTC, OTX2, OXCT1, OXSR1, P3H1, P4HA1, P4HB, PA2G4, PABPC1, PAICS, PALM2AKAP2, PAM16, PARP1, PARS2, PCBP1, PCBP2, PCCA, PCCB, PCK2, PCNA, PCYOX1, PCYOX1L, PDCD10, PDE12, PDHA1, PDHB, PDIA3, PDIA4, PDIA6, PDK1, PDK3, PDP1, PDPN, PDPR, PEX14, PFKL, PFKP, PFN1, PGAM5, PGD, PGK1, PGRMC1, PHB1, PHB2, PHGDH, PICALM, PIGK, PIGS, PIGT, PIGU, PIPOX, PISD, PKM, PKP2, PKP4, PLCB3, PLD3, PLGRKT, PLOD1, PLPP3, PLS3, PMPCA, PMPCB, PNN, PNPLA4, PNPLA6, PNPT1, PODXL, POFUT1, POLDIP2, POLRMT, POR, PPIA, PPIB, PPM1G, PPOX, PPP1CA, PPP1CC, PPP2R1A, PRCP, PRDX1, PRDX2, PRDX3, PRDX4, PRDX5, PRDX6, PRKCI, PRKDC, PRODH, PROM1, PRORP, PRPF19, PRPF8, PRPS1L1, PRXL2A, PSAP, PSAT1, PSIP1, PSMA7, PSMC1, PSMD12, PSMD2, PSMD3, PSMD6, PTBP1, PTCD3, PTDSS1, PTGES2, PTGIS, PTK7, PTPMT1, PTPN1, PTRH2, PUS1, PXDN, PYCR1, PYCR2, PYGB, PYGL, QSOX2, RAB10, RAB11B, RAB12, RAB13, RAB14, RAB18, RAB1A, RAB1B, RAB21, RAB2A, RAB34, RAB5A, RAB5B, RAB5C, RAB6A, RAB7A, RAB8A, RAC2, RACK1, RAD21, RALA, RALB, RAN, RANBP1, RANBP2, RAP1B, RAP2B, RAP2C, RBM39, RBM4, RBMXL1, RCC1, RCC2, RCN1, RCN2, RCN3, RDH11, RDH13, RDH14, RDX, REEP5, RER1, RETREG3, RFC2, RHOC, RHOG, RHOT1, RHOT2, RIF1, RMDN3, RMND1, ROMO1, RPL10, RPL10A, RPL11, RPL12, RPL13, RPL13A, RPL14, RPL15, RPL17, RPL18, RPL18A, RPL19, RPL21, RPL22, RPL23, RPL23A, RPL24, RPL26L1, RPL27, RPL27A, RPL28, RPL3, RPL30, RPL31, RPL32, RPL34, RPL35, RPL35A, RPL36, RPL37A, RPL38, RPL4, RPL5, RPL7, RPL7A, RPL8, RPL9, RPLP0, RPLP1, RPLP2, RPN1, RPN2, RPS10, RPS11, RPS12, RPS13, RPS14, RPS15, RPS15A, RPS16, RPS17, RPS18, RPS19, RPS2, RPS20, RPS23, RPS24, RPS25, RPS26, RPS27A, RPS28, RPS3, RPS3A, RPS4X, RPS5, RPS6, RPS7, RPS8, RPS9, RRAS2, RRBP1, RTCB, RTN1, RTN3, RTN4, RUVBL1, RUVBL2, SACK1C, SACM1L, SALL4, SAMM50, SAR1A, SARS2, SCAMP1, SCAMP3, SCARB2, SCCPDH, SCD, SCFD1, SCO1, SCRIB, SCYL2, SDF2, SDHA, SDHB, SDHC, SEC11A, SEC22B, SEC23A, SEC23B, SEC61A1, SEC61B, SEC62, SEC63, SEL1L, SEPTIN10, SEPTIN11, SEPTIN7, SERBP1, SERPINB9, SERPINH1, SET, SF3A3, SF3B1, SFPQ, SFXN1, SGPL1, SHMT2, SIGMAR1, SLC16A1, SLC1A5, SLC25A1, SLC25A11, SLC25A12, SLC25A13, SLC25A15, SLC25A17, SLC25A21, SLC25A22, SLC25A24, SLC25A26, SLC25A3, SLC25A4, SLC25A40, SLC25A5, SLC25A6, SLC29A1, SLC2A1, SLC2A3, SLC35B4, SLC38A1, SLC38A2, SLC3A2, SLC44A1, SLC4A7, SLC6A6, SLC75A1, SLC7A1, SLC7A3, SLC7A5, SLIRP, SMARCA4, SMARCA5, SMC1A, SMC3, SMC4, SMDT1, SMPD4, SMPDL3B, SNAP23, SND1, SNRPB, SNRPD1, SNRPE, SNX17, SNX27, SNX3, SOD2, SPCS1, SPCS3, SPG7, SPTAN1, SPTBN1, SPTBN2, SPTLC1, SPTLC2, SQLE, SRD5A3, SRP14, SRP68, SRPRA, SRPRB, SRSF3, SRSF7, SSB, SSBP1, SSR1, SSR3, SSR4, SSRP1, STAU1, STOM, STOML2, STT3A, STT3B, STX18, STX7, STX8, STXBP1, STXBP2, STXBP3, SUB1, SUCLA2, SUCLG2, SUN1, SUPT16H, SUPV3L1, SURF1, SURF4, SYNCRIP, SYNJ2BP, SYPL1, TACO1, TAF15, TAGLN, TAMM41, TAPBP, TARDBP, TARS2, TBL2, TCERG1, TCP1, TECR, TEFM, TFAM, TFB1M, TFB2M, TFRC, TGFBI, THRAP3, THY1, TIMM13, TIMM17A, TIMM17B, TIMM21, TIMM23, TIMM29, TIMM44, TIMM50, TIMMDC1, TJP1, TJP2, TKT, TLCD1, TLN1, TM9SF2, TM9SF3, TM9SF4, TMA16, TMCO1, TMED1, TMED10, TMED2, TMED5, TMED7, TMED9, TMEM11, TMEM131, TMEM147, TMEM14C, TMEM161A, TMEM165, TMEM167A, TMEM177, TMEM205, TMEM214, TMEM33, TMEM43, TMEM70, TMPO, TMT1A, TMTC3, TMX1, TNFRSF10B, TNPO1, TNPO3, TOMM20, TOMM22, TOMM40, TOMM7, TOMM70, TOP2A, TOP2B, TPI1, TPM1, TPM3, TRABD, TRAM1, TRAP1, TRIM28, TRIM71, TRIP10, TRMT10C, TRUB1, TRUB2, TSFM, TSPAN6, TTYH3, TUBA1A, TUBA1B, TUBA1C, TUBB2A, TUBB4A, TUBB4B, TUFM, TXNDC12, TXNDC5, TYMS, TYSND1, UACA, UBA1, UBAC2, UBTF, UBXN4, UFL1, UFSP2, UGGT1, UGP2, UGT3A1, UGT8, UNG, UQCC2, UQCR10, UQCR11, UQCRB, UQCRC1, UQCRC2, UQCRFS1, UQCRH, UQCRQ, UXS1, VAMP3, VAPA, VAPB, VASP, VAT1, VCL, VCP, VDAC1, VDAC2, VDAC3, VIM, VKORC1L1, VMA21, VPS35, VRK1, VRTN, VWA8, WDR1, XAGE1A, XPNPEP3, XPO1, XRCC5, XRCC6, YARS2, YME1L1, YWHAB, YWHAE, YWHAG, YWHAH, YWHAQ, YWHAZ, ZC3H15, ZMPSTE24
